Paper: PMC11406167
Gene lists read by software from the paper's tables and supplementary files (Rummagene). Names were converted to human gene symbols, whatever the organism studied; row order is not kept.

Column: main.nxml-Table_3-Taqman_probe
Genes (6): OTX2, SOX9, ACTB, TWIST1, TFAP2A, SOX10
